Paper: PMC12171109
Source: Rummagene, which extracts columns of genes from supplementary tables. Genes are given as human symbols even where the study used another organism, and not in the table's order.

Column: LSA-2024-03082.nxml-Table_1-Unnamed_0
Genes (14): MT-ATP6, MT-ATP8, MT-CO1, MT-CO2, MT-CO3, MT-CYB, MT-ND1, MT-ND2, MT-ND3, MT-ND4, MT-ND4L, MT-ND5, MT-ND6, NDUFA7
